Gene lists read by software from the paper's tables and supplementary files (Rummagene). Names were converted to human gene symbols, whatever the organism studied; row order is not kept.

Genes (154): ABCF3, ACACB, ADD3, ANKHD1, ANKRD17, ANKRD50, APMAP, AR, ARNT2, ATG2A, ATP7A, ATXN2L, AUTS2, CABIN1, CACNB1, CAND2, CARNS1, CAT, CD151, CD34, CDC42BPB, CDC42EP4, CELF2, CLCN1, CNOT3, COL28A1, CPEB4, DLD, DLGAP1, DMD, DYRK1B, ECPAS, EHBP1L1, EHMT1, EHMT2, EMSY, EPS15L1, ESYT2, FLG2, FLNC, FOXK1, FOXN3, FRY, GARRE1, GGA1, GPC5, GSN, HEATR5A, HERC1, HIPK3, HSPG2, HUWE1, IKBKG, IQSEC1, JPH1, KANSL3, KIF13B, KIF1C, KLF2, KLHL30, KLHL31, KMT2A, LAMA2, LAMB1, LAMB2, LAMC1, MACF1, MAN2A2, MAP4, MAST3, MCU, MDN1, MED13, MEF2D, MIB2, MICA, MPZ, MTMR4, MUC17, MUTYH, MYH1, MYH11, MYOC, MYOM1, MYPN, NEB, NFATC3, NOTCH2, NRAP, OBSCN, OSBPL2, PALLD, PDE4DIP, PIK3R4, PKM, PLEC, PNPLA7, PPP3R1, PRRC2B, PRRC2C, PSMD10, PTP4A3, PXN, R3HDM2, RAD23A, RBM20, RIN2, RNF111, RORB, RPL37A, RREB1, RYR1, RYR3, SCAF8, SCN4B, SF1, SFPQ, SLAIN2, SLC29A1, SLF2, SMG5, SNRNP70, SOX6, SPEG, SRCAP, SREK1, SVIL, SYNGR2, SYNPO2, TCF15, TFRC, THOC2, TJP1, TNRC6C, TNS1, TRAK1, TRIM39, TRIP12, TSC2, TTN, UACA, UBAP2, UBE2G1, USP6, USP9X, VPS13A, WNK1, YME1L1, ZC3H4, ZFP36L2, ZFTRAF1, ZNF106, ZNF385A, ZSWIM5
Column: 12864_2016_2363_MOESM11_ESM.xlsx-Sheet1-Unnamed_8

Genes (115): ACADSB, ACTC1, ADSS2, AHNAK, AMD1, APBB1, AREL1, ASB2, ATG4B, ATM, BCOR, C1QC, CACNG6, CALCOCO2, CAST, CCAR1, CCT4, CD151, CD276, CD36, CD9, CEBPZ, CKM, CKMT1A, COL19A1, COL28A1, COQ8A, CPEB4, CTPS1, DCAF1, DDIT4, DDX17, DDX31, DNTTIP2, ECPAS, EIF4A2, EPB41L3, FAM184B, FOXL2, GAPDH, GATD3, GGA1, GGA3, GHR, GJD4, GP2, GRIA1, GTF2I, HEATR1, HSPA1A, IGFBP1, IGH, INPP1, KIF13B, KRT8, LRRC2, LRRC30, MAP3K20, MBP, MCU, MICA, MPZ, MTHFSD, MTMR4, MUTYH, MYH2, MYH4, MYH7, MYL2, NDRG2, NEB, NOB1, NOP58, NT5C2, PAIP2, PCYT2, PFKFB2, PFKM, PHF20L1, PHGDH, PI16, PKLR, PLCD3, PMP22, PON2, PPP1R3C, PPRC1, PRMT1, PSMC4, PVALB, RABEP1, RIOK3, RP9, RPL37A, RRS1, SBK1, SBK2, SCN4A, SLC2A12, SVIL, SYNGR2, TEKT3, TNC, TNS1, TPPP3, TRIB2, TSC2, TSR1, TTN, TUT7, UACA, UBE2G1, USP2, VPS72, XIRP2
Column: 12864_2016_2363_MOESM3_ESM.xlsx-Small-Sigs-Unnamed_8

Genes (27): ACTA1, ACTN3, ALDOA, ATP2A1, ATP5MGL, ATP5PF, EEF2, ENO1, GAPDH, MT-CO1, MT-CO2, MT-CO3, MT-CYB, MT-ND1, MT-ND2, MT-ND4, MT-ND5, MYBPC2, MYL2, PGAM2, RPL10, RPL4, SLC43A2, TNNC2, TNNT3, TPI1, TXLNB
Column: 12864_2016_2363_MOESM17_ESM.xlsx-Sheet1-Unnamed_11

Genes (190): A2M, ABI3BP, ACADS, ACADSB, ACADVL, ACHE, ACTA1, AGPAT3, AHNAK, AHSG, AK1, ALB, AMBP, AMOTL2, ANKRD9, APOA1, APOA2, APOB, APOC1, APOC2, APOH, ARPC1B, ARRDC3, ASB2, ATG4B, ATP1A2, ATP2A1, ATP5F1B, BCL6, C1QC, C3, C4A, C6orf58, C9, CACNG1, CAPZA1, CASQ1, CASQ2, CAT, CCDC24, CCNG1, CD9, CDKN1B, CEBPD, CEPT1, CFB, CFH, CFI, CKM, CKMT1A, CLDN19, COMTD1, COQ9, COX6A1, CP, CPT1B, CSTA, CTPS1, CYCS, DDIT4L, DECR1, DHX9, DNAH1, DPY30, ECI1, EIF4E3, F10, F5, F7, FGA, FGB, FGF12, FGG, FHL1, FOXL2, FOXN3, FST, GADD45A, GAPDH, GGA1, GOT2, GPRC5C, HHAT, HOXB9, HP, HPGDS, HPX, HRG, HSPG2, IGH, KLHL33, KMT5A, KNG1, LMTK1, LMTK2, LRRC30, MARCKS, MB, MBL2, MBP, MEF2C, METTL21C, MICA, MICB, MID1IP1, MINDY2, MLIP, MPC1, MPP1, MPZ, MT-CO1, MT-CO2, MTRR, MUTYH, MYBPC1, MYBPC2, MYBPC3, MYH1, MYH2, MYH3, MYH6, MYH7, MYL2, MYL3, MYOZ2, NDRG2, NEB, NFIL3, NME1, NME2, NUDCD2, NUPR1, OAZ1, OPN3, PAIP2, PCYT2, PDK2, PEBP1, PECR, PFKM, PLG, PLIN2, PLP1, PMP22, PON2, PPP1CB, PVALB, RBP7, RGCC, RNASE2, RP9, RPL9, RPS28, RTF1, SAA1, SCN4A, SERPINA1, SERPINC1, SERPING1, SESN1, SLC25A3, SLC6A6, SMARCA5, SPTAN1, SSPN, SSR1, STAU2, TCIM, TDO2, TECRL, TFPI2, TM2D2, TMED10, TMEM50A, TNC, TNNC1, TNNI1, TNNI3, TNNT1, TNNT2, TNNT3, TPM1, TPM3, TRIM33, TRIM35, TSC22D3, TVP23B, USF1, VAMP8, VPS4A
Column: 12864_2016_2363_MOESM8_ESM.xlsx-Sept-Sigs-add-Unnamed_8

Genes (107): ALDOA, ALDOB, AMFR, ANXA2, APMAP, APOE, ATPSCKMT, ATXN1, C1QB, C6, C7, CABIN1, CEBPA, CFI, CHIA, CHRNA1, CIDEC, COBLL1, COL1A1, COL1A2, CTSS, CTSZ, DGAT2, EEF1A1, EIF4E, ENO1, ENTPD2, ETNK2, FABP2, FABP3, FADS6, FASN, FAXDC2, FBP2, FN1, G0S2, GADL1, GAPDH, GBP2, GNAT1, GPI, GPX1, GPX2, GSTP1, HSPA9, HSPB6, IDH1, IGFBP1, IGFBP7, ITIH1, KRT13, KRT18, KRT8, LCP1, LDHA, LEAP2, LGALS3BP, LPL, LYN, LYZ, LYZL1, MID1, MLLT11, MSI1, MT2A, MTPN, MUSTN1, MUTYH, MYOZ2, NME3, OXCT1, PDLIM5, PFKM, PFN1, PGAM2, PGM1, PKIA, PKM, PLEK, PLIN1, PLIN2, PLTP, POSTN, PPP1R12A, PTPN6, PVALB, RBP7, RDH12, RNF122, S100A1, SAA1, SARDH, SCD, SHBG, SIX3, SNX22, SPECC1, SPINK2, TF, TMEM53, TMEM97, TP53INP2, TPD52L1, TPI1, TPM1, TXN, UGP2
Column: 12864_2016_2363_MOESM2_ESM.xlsx-Large-Sigs-add-Unnamed_8

Genes (202): AARSD1, ABCF2, ACADSB, ACAT1, ACSL4, ACTA1, ADK, AGL, AK1, AK4, ALDOA, ANAPC16, ANK1, ANK2, ANKRD1, ANKRD10, ANXA1, APOE, AR, ASRGL1, ATOX1, ATPSCKMT, BHMT, BPGM, C5orf15, C6, C7, CABIN1, CAMP, CBS, CD59, CDK12, CISH, COL10A1, COL7A1, CRIM1, CSTB, CTSB, CTSC, CTSS, CTSZ, DDOST, DNAJA2, EEF1A1, EEF1A2, EIF3B, EIF4G1, ENO3, FABP3, FBP2, FCER1G, FCGR1A, FKBP5, FLNA, FLNC, FN1, FOXL2, GADL1, GAPDH, GCN1, GDA, GDF11, GEMIN7, GGH, GNAI1, GOLGA4, GOT2, GPATCH8, GPD1, GPI, GPX1, GTF2F2, GYG1, GYS1, HABP4, HES1, HEXD, HK1, HNRNPA1, HSPA1A, HSPA4, HSPA5, HSPB6, HSPB9, IDH1, IDI1, IGFN1, IGH, INSIG1, KIF16B, LCP1, LDHA, LIPA, LIPG, LNX2, LPL, MAT1A, MDH2, MFSD2A, MICA, MICB, MLLT11, MRPL20, MSI1, MT1A, MUTYH, MVP, MYBPC2, MYH11, MYOM2, MYOZ1, MYOZ2, NAGS, NAMPT, NANS, NAPRT, NDOR1, NDUFA12, NNMT, NPM1, NQO1, NR4A1, OAT, OBSL1, PARK7, PCGF5, PCYT1A, PDLIM3, PEBP1, PFKFB1, PFKM, PGAM2, PGK1, PGM1, PGP, PHGDH, PHKA1, PHKB, PKM, PLAA, PNPLA2, PPA1, PPM1B, PPP1CB, PPP3CC, PPP3R1, PRDX6, PRKAG3, PRPSAP1, PSMD1, PVALB, PYGM, RAB5C, RAMP1, RARB, RARG, RDH12, RPL14, RPL19, RPL35A, RPL4, RPL8, RPS16, RPS26, RPS9, RPSA, RRBP1, RSL1D1, RTN2, SAA1, SAMM50, SARDH, SAT1, SBK1, SC5D, SCARB1, SCD, SCLT1, SCRN3, SLC22A4, SLC22A5, SLC25A1, SRSF5, STEAP4, SVEP1, TBC1D2, TBL2, TMEM53, TNNI2, TP53BP1, TPI1, TPP1, TPT1, TUBB1, UGP2, VARS1, XAB2, ZC3H13, ZC3H3, ZDHHC23, ZNF207, ZNRD2
Column: 12864_2016_2363_MOESM9_ESM.xlsx-Dec-sigs-add-Unnamed_8

Genes (104): A2M, ACIN1, ADK, ALDOA, AMBP, AMH, AMPD3, APOA2, APOB, ASS1, ATP2A1, ATP5PD, ATP5PF, B2M, BAG4, BTD, BTF3, BTN3A3, C3, C6orf58, CASQ1, CDH1, CFH, CKMT2, COX16, COX4I1, DNAJC19, DYNLL1, EEF1B2, EIF1B, EPDR1, F2RL2, FABP2, FABP7, FGB, FKBP2, GAMT, GAPDH, GPX4, H2AZ2, HAGH, HBA1, HBB, HP, HPS6, KLF11, LIPG, LPIN2, MICA, MID1IP1, MLLT11, MT-CYB, MYH1, MYL2, MYOZ1, NARS1, NDUFA3, NDUFS8, NME1, NME2, OSTC, PKM, PNRC2, PPDPF, PRDX5, PSMA2, PVALB, RBM5, RBP2, RPL11, RPL12, RPL17, RPL22, RPL23, RPL28, RPL31, RPL35, RPL35A, RPL37A, RPL38, RPL39, RPL41, RPS11, RPS13, RPS18, RPS20, RPS26, RPS27, RPS5, RTN2, SERPINA2, SFXN2, SPG7, SPP2, SYF2, SZRD1, TECR, TNNT2, TNNT3, TP53INP2, TPI1, TPM1, UFC1, XBP1
Column: 12864_2016_2363_MOESM12_ESM.xlsx-Sheet1-Unnamed_8

Paper: PMC4714434
